Source: Rummagene, which extracts columns of genes from supplementary tables. Genes are given as human symbols even where the study used another organism, and not in the table's order.

Genes (11): FUT4 CD19 CD55 CD44 CCR2 CD8A CXCR1 CD14 CD4 PTPRC NCAM1
Column: JCMM-21-2386.nxml--Antibodies
Caption: of peripheral blood using a lyse/no‐wash procedure was applied. In brief, the whole blood (**2**)  Monoclonal mouse anti‐human antibodies used for the flow cytometryCD45CD14CD15CD3CD4CD8CD19CD16CD56CD11bCD44CD55CD181CD192

Paper: PMC5618694
